Paper: PMC4530283
Source: Rummagene, which extracts columns of genes from supplementary tables. Genes are given as human symbols even where the study used another organism, and not in the table's order.

Column: JDR2015-905042.pdf-4-Gene
Genes (5): ANPEP, TBX1, CCL2, TCF21, GAPDH
